Paper: PMC5735884
Gene lists read by software from the paper's tables and supplementary files (Rummagene). Names were converted to human gene symbols, whatever the organism studied; row order is not kept.

Column: 12944_2017_638_MOESM1_ESM.xls-Sheet0-Unnamed_3
Caption: in adipose tissue. In general, proteins involved in fatty acid β-oxidation such as hydroxysteroid (**1**)  Lipid metabolism proteins differentially expressed in tumour-bearing animals compared to the reference animals. (XLS 43 kb)
Genes (117): AK2 GAPDH RIDA FASN FAH SEC61A1 CANX COX5A ACACA OSTF1 APMAP PRDX6 TMEM43 GPD1 ACAT1 TST ENO1 MDH2 IDH1 FDPS HSPE1 SLC25A4 SDHB KRT18 MPC2 PC UQCRC1 CORO1A SNRNP200 ACY1 EHD1 PARK7 HPRT1 IDH3A PTGR2 ME1 ETFA PCCB PGAM1 ENO3 GCSH ANXA3 ALDOC AKR7A2 HDLBP HSD17B12 ACAT2 CA5B TAGLN ACLY PYGL NDUFV2 SLC25A5 MYL12B PRDX3 LIPE MPST ECHS1 BKGD FH UQCRFS1 PGD ACAA1 DBI RPSA NDUFA9 PSMA7 ECHDC1 THRSP UQCRC2 AK3 PURA DLAT COQ9 IDH2 ALDOA RPL14 CAT TXNL1 RPS8 LUM CAPNS1 ATP5PO GSTM5 PHB2 PHB1 NID1 MT-CO2 MGLL GPX3 CAPG PCK1 MAOA TKT GPT HIBADH IVD SCP2 PRELP CKB VDAC1 ACADVL ANXA1 COPS4 NDRG2 CAPZA2 ALAD PDHB SLC2A4 FABP1 PGLS PDHA1 CPT2 DPEP1 ERP29 CS NID2

Column: 12944_2017_638_MOESM2_ESM.docx-0-Gene
Caption: for gene expression, major changes in protein expression occurred after chemotherapy treatment (Additional file **2**)  Differentially expressed proteins in periuterine adipose tissue of animals receiving 2- cycles of chemotherapy compared to tumour-bearing animals. A total of 121 proteins were differentially expressed in periuterine adipose tissue after 2 cycles of chemotherapy compared to the tumour. (DOCX 58 kb)
Genes (9): HSD17B10 ABCD2 SCP2 GPX1 PRKACA ECI1 GPX3 PRDX2 ECHS1
